Paper: PMC12329097
Gene lists read by software from the paper's tables and supplementary files (Rummagene). Names were converted to human gene symbols, whatever the organism studied; row order is not kept.

Column: main.nxml-Table_2-Gene
Genes (6): SLC5A1, SLC7A1, SLC2A2, MUC2, SLC15A1, TJP1
